Paper: PMC11947010
Source: Rummagene, which extracts columns of genes from supplementary tables. Genes are given as human symbols even where the study used another organism, and not in the table's order.

Column: 10142_2025_1543_MOESM6_ESM.csv--exposure
Genes (171): SSU72 COMMD10 NPDC1 MMP25 UPB1 MAP2K5 PDE9A AIM2 MBOAT1 PLAGL1 TAS2R14 CLTB NLN CALHM2 PHLPP1 IREB2 PPWD1 CCDC28A CDK10 ZNF502 VIM POGLUT3 REC8 CEBPA ACTR1B UMAD1 RETREG2 RHNO1 DNAH1 CAMK2D CD5 HNMT NDST1 NFKBIA CNRIP1 CDKN2D SPTLC2 MGRN1 DAB2 DAZAP2 CASP9 PAQR7 HCK RNF39 NELFCD COMT RPH3A AP3B2 DLG5 ZNF841 CD300C RUNX2 H2AC11 CDK5RAP3 SAT2 MYADM LIMA1 DUSP3 SLK ALDH1A1 CMTM8 MYB CLEC5A ALS2 PAPSS2 NDUFAF1 WDR5B LACTB2 RBM17 MANEA PLXNC1 RNF144B CD6 TNFRSF17 PIK3IP1 TECPR1 GPR137B NRROS NDUFA12 FADS1 ITGA2 H2BC21 KLHL5 IL32 GPR162 CNTRL PRR5L RGS18 GORAB TOX TYSND1 NECAP2 NPAS2 SUN1 CCDC170 PMM2 LIPC AK9 TBXAS1 GLB1L2 CXCL5 TPRG1L NEDD4 AFDN RPL30 AGPAT5 GFRA2 LILRA2 PEPD FEZ2 SENP6 BCL3 RAB23 DNASE2 STX10 EMB RUBCNL KRT23 ABCG2 AGPAT4 POLR1E GSTA4 PDGFB UBALD2 CLEC1B CCNI RHOT1 WSB2 NT5M GBGT1 ACTN4 NCKAP1 ASNSD1 TANGO2 VASH1 TNFRSF8 LSG1 MTURN FAR2 SKAP1 CDH1 FAXDC2 P2RX1 TUBB6 MARCHF2 ARHGAP21 LILRA1 DENND1A TRIM25 ERMAP TRIM8 BRI3 SQLE MERTK SELENOM POLR1D RBM6 GRB10 SLX4 RAB37 XKR3 PRDX6 SPRED1 ALDH5A1 SLCO3A1 OAS2 SNRPB2 LRRFIP2 F12 FCGRT NDUFV3
